Paper: PMC2656905
Gene lists read by software from the paper's tables and supplementary files (Rummagene). Names were converted to human gene symbols, whatever the organism studied; row order is not kept.

Column: bcr2213.nxml--Gene
Caption: SNPs have nominally significant associations, five with ER status and four with grade (Table **4**)  Comparison of extremes of phenotypic subgroupsFGFR2ATMTOX3ESR1IGF1LSP1
Genes (6): IGF1 TOX3 ESR1 LSP1 FGFR2 ATM
